Paper: PMC4646194
Source: Rummagene, which extracts columns of genes from supplementary tables. Genes are given as human symbols even where the study used another organism, and not in the table's order.

Column: zbc25475.nxml--Gene
Caption: time PCR system (Applied Biosystems). Primer sets for real time PCR are listed in **Table 1**  List of primer sets for real time PCRST3GAL5B4GALNT1ST8SIA1B3GALT4ST3GAL2NEU3IRIRS1IRS2β-Actin
Genes (9): B3GALT4 B4GALNT1 INSR IRS1 IRS2 NEU3 ST3GAL2 ST3GAL5 ST8SIA1
